Source: Rummagene, which extracts columns of genes from supplementary tables. Genes are given as human symbols even where the study used another organism, and not in the table's order.

Genes (457): FIP1L1 NSD3 VHL BIRC3 PAXIP1 HRAS FGFR3 COP1 SHQ1 H3C1 MAX TEK H1-2 SUFU PMS1 FGFR2 GRM1 NFKBIA CDK6 H3C12 PDGFRB TBK1 XIAP ARID1B MAP2K2 RB1 MST1 BUB1B MYOD1 PKD2 SMARCD1 FOXP1 SLC39A5 PTPRT TP53 GRIN2A DCUN1D1 NF1 HGF TP63 SOX2 INSR NF2 TCF7L2 KLF4 NOTCH2 EPHA6 EP300 ALPP MYC MNS1 CDKN2A PIK3CD PIK3C2G LATS2 EPHA7 CHEK1 CDK12 POLE AURKA SKA3 PBRM1 SMARCA4 FH DDR2 RPS6KB2 PALB2 LUC7L2 ERBB4 AMER1 NOTCH1 TAP2 HLA-A RAD50 EPHA5 KRAS IL7R SYK ALOX12B NRAS STAG2 TAP1 CUL3 RPTOR DHX9 CALR DIS3 ELF3 FGF3 LHFPL3 ERBB2 HSP90AA1 MDM4 KIT KDM5A NTRK1 FYN E2F3 GSK3B FGFR1 TOP1 RXFP3 RIT1 EIF4A2 ROR2 ABL2 NUP93 ERCC4 TNS3 CDK4 SOS1 USP31 FAS ASXL1 PRKN TET2 EPHB3 B4GALNT4 NCOR1 PRKAA2 PRKD1 SMO ARID5B AKT1 ELOC PRKAR1A HIF1A HDAC2 AR MST1R ASXL2 MAP3K14 BRIP1 GHDC CDKN1B KMT2A ATM PKM PTEN H3C2 SOCS1 SDHB VEGFA TSC1 TRAF7 GNAQ PRDM1 MAPK1 PIK3CG CDK8 NSD1 CREBBP DNAJB1 MSH3 MAP2K4 GNAS SF3B1 TRAF2 NCOA3 RARA U2AF1 RHEB RUNX1 CCNE1 EPHB4 GPS2 EPHA8 EED SMAD2 FLT1 CD163L1 FGFR4 GSPT1 FLCN VPS35 PPM1D SETD2 INPP4A AKT3 CTLA4 STAT5B BRCA2 EPHA3 YES1 PDGFRA AKT2 CHIT1 JAK3 RAD51D CLASRP MSH2 RAD51 H3-5 B2M CDH1 ETV6 MITF SDHA EGFL7 STAT5A TSC2 TENT5C NCOA2 MGA NFE2L2 NKX2-1 BIRC2 EGFR BRK1 FBXO11 ARHGAP26 MAP3K1 RECQL RECQL4 MYT1L FAT1 WHR1 BRAF JAK1 FAT4 MAP3K8 DOT1L MAGI2 XRCC2 PIK3CA HNF1A SDHD SRC PIBF1 FOXL2 RYBP GRM3 CIC ROS1 STAM2 AURKB WT1 ERCC5 INPP4B TMPRSS2 KCNJ5 APC EPHB6 PAK5 KMT2D TET1 YAP1 PIK3R3 CBLC BRD4 TERT SPEN CD276 CTNNB1 FOXO1 FLT3 MAP3K13 PRUNE2 ANKRD11 MPL H3C6 IKBKE KDM5C NBN MLH1 MYD88 GLI1 SOX17 MYCL EPCAM SOX9 H3-4 SRSF2 ARAF RHOA JUN EIF1AX RAF1 ABRAXAS1 CASP8 BRCA1 FOXA1 CHMP4C GATA2 BTK RICTOR DNMT1 SH2B3 PAX5 BMPR1A PREX2 ETV1 CRLF2 BARD1 RASA1 ITGA2 IGF1R PNRC1 E2F4 CARD11 ACVR1 ZC3H3 EPHB1 TG EPHB2 LMO1 MSH6 ERCC3 PAK1 RPS6KA4 MAP2K1 FUBP1 IRS1 ALK KDM6A TGFBR2 RAC1 REL IDH2 TENM2 NOTCH4 KDM6B MED15 BLM MDC1 MAPK3 STK40 RUNX2 GLI3 TSHR WNK1 BBC3 CYLD NKX3-1 NTRK2 STAT3 RAD51C CDKN2C GATA3 ARID1A MRE11 ZNF799 GATA1 LGR6 CTCF MEF2B IL10 DNMT3B FBXW7 CDKN1A PTPRD PPP6C CTNNA2 KDR SMAD3 IRF4 JAK2 PIK3R2 RPS6KB1 BAP1 STK11 FANCA IKZF1 SPOP TP53BP1 ENTHD1 SEC11C RET CRKL PIK3C3 POLD1 PPP2R1A UPF1 PTGDR2 NOTCH3 ATRX BCL2L11 NPM1 ZFHX3 MED12 ARID2 PLK2 ERCC2 BORCS8-MEF2B CHEK2 PGR PTCH1 CARM1 EPHA2 ERG CDC73 SMARCB1 KMT2C SMAD4 IRS2 XPO1 INHBA CEBPA ERBB3 EZH2 CSF3R MDM2 MET CHD1 CDH11 ETV3L DAXX ATP6V1C2 PDCD1 GREM1 RAB35 BCOR NTRK3 CBFB SDHAF2 AXIN2 CXCR4 MYCN EPHA4 PTPN11 FANCC ABL1 PIK3CB LATS1 CCND1 CSF1R KLF6 MTOR RBM10 RNF43 KMT2B PTPRS MUTYH KEAP1 ICOSLG RAD54L PARP1 POU6F2 DNMT3A CBL TNFRSF14 DICER1 EPHA10 TCF3 CBLB GOLPH3 PMS2 MEN1 TNFAIP3 ATR PLCG2 PIK3R1 CCND2 FLT4 SLX4 BCL6 AXL
Column: 41467_2020_15885_MOESM3_ESM.xlsx-Fig_1a_maf-Hugo_Symbol

Genes (54): CD44 SCNN1B CAVIN3 CHST15 EMP3 TBX2 GDPD3 CD14 CDK6 TUBB6 SLC27A2 GATA3 FAP CYP4B1 PRRX1 TMPRSS2 KRT14 CDH3 KRT6A FBP1 ADIRF CYP2J2 TOX3 UPK1A UPK2 PPFIBP2 CAPN5 TRAK1 PALLD VGLL1 SLC9A2 SEMA5A KRT5 AHNAK2 SPINK1 KRT6B EGFR PPARG HMGCS2 BHMT GPD1L PDGFC MT1X TMEM97 FAM174B GAREM1 RNF128 MT2A MSN SCNN1G PLEKHG6 GLIPR1 ALOX5AP RAB15
Column: 41467_2020_15885_MOESM3_ESM.xlsx-Fig_1_norm_counts_log_base47-symbol

Genes (351): IGF1R H3-4 MAP3K14 NUP93 BLM LATS1 ETV1 PIK3CD BRAF FBXW7 NRAS B2M FOXL2 NTRK1 ASXL2 KEAP1 ABRAXAS1 MDM4 PRKN CCND1 TMPRSS2 CASP8 AURKB STAT5B INSR NBN STK40 CDC73 NSD3 FANCC NTRK2 STAT3 RAB35 MITF DOT1L SMO ATR KDM6A NOTCH2 PPP6C SMAD2 RECQL KDM5A PBRM1 FAT1 PAK5 NOTCH4 PTPRD CTNNB1 MYC NSD1 RPS6KB2 PAK1 HRAS CDKN2C YAP1 BIRC3 DNAJB1 SDHB RPS6KA4 CIC ARID1B SYK SPEN FLCN IKBKE DICER1 CDK4 FH CYLD ERBB4 FOXP1 MRE11 PDGFRA PIK3R2 RIT1 PTEN SOX17 MTOR FYN SPOP ERBB2 CDKN2A SMAD4 TOP1 ACVR1 RBM10 NKX3-1 SRSF2 PMS1 CREBBP ARAF DIS3 AKT2 ATM SOS1 SDHD SMARCD1 MDM2 CHEK2 GNAQ U2AF1 E2F3 APC XPO1 CDKN1B RASA1 POLE DCUN1D1 MLH1 H3C12 PIK3C2G CBFB EZH2 KIT PTPRT MPL RET SDHAF2 PALB2 TCF3 BCL6 NF1 DDR2 PIK3CB WHR1 ICOSLG NCOA3 CTCF RPTOR ANKRD11 MST1R SMAD3 NFE2L2 FIP1L1 CCNE1 CARM1 PIK3CA KDM5C FANCA RAD54L BRCA1 HNF1A AXIN2 SH2B3 JAK1 ERCC4 NOTCH1 MDC1 ATRX SHQ1 IRS1 RICTOR ERCC3 INPP4B GLI1 TERT CARD11 TP53 MST1 POLD1 ERG CDK12 SOX2 MEN1 KDR TET1 MGA CXCR4 KRAS YES1 IKZF1 TNFAIP3 FOXO1 IL7R PIK3R3 CUL3 GREM1 PPM1D GATA1 WT1 CBL BRD4 ABL1 MAX RAD51D RHOA GATA2 GRIN2A MEF2B RYBP XIAP MAP3K1 EIF4A2 PIK3C3 MAPK3 LMO1 AKT1 FGFR1 IL10 ELF3 TRAF7 KLF4 RAD51C ELOC KMT2A ARID5B FGF3 NTRK3 PRDM1 ZFHX3 DNMT3A PLCG2 ARID1A CCND2 PLK2 MSH2 STAT5A TAP1 MED12 BAP1 MYOD1 NCOR1 ERCC5 RB1 PTPRS DNMT3B TRAF2 VEGFA INPP4A PNRC1 ERBB3 COP1 EP300 CDH1 AMER1 LATS2 RECQL4 CDK8 MYCL MAPK1 SOX9 NF2 BBC3 MAP2K2 CTLA4 PAX5 JAK3 INHBA H3C2 TET2 FLT4 PTCH1 AXL GSK3B EGFR PIK3CG RUNX1 TSC1 BTK NFKBIA HGF H3C1 ARID2 SMARCB1 UPF1 EPCAM ERCC2 BRCA2 EPHA7 BCL2L11 FOXA1 XRCC2 PRKAR1A CD276 PREX2 MSH6 TSC2 PDGFRB BMPR1A EPHA3 MYCN MAP3K13 BCOR CDK6 KMT2B AURKA PGR MAP2K1 CDKN1A SRC TP63 KMT2D FUBP1 PRKD1 CSF3R MSH3 REL SMARCA4 BARD1 SETD2 MET TP53BP1 GNAS PDCD1 FLT1 STAG2 ALOX12B FGFR3 ROS1 EGFL7 H1-2 RAD51 SUFU CRLF2 TCF7L2 RHEB RARA CEBPA ALK AKT3 FGFR2 CSF1R IRF4 PIK3R1 SF3B1 KMT2C NOTCH3 ASXL1 RNF43 CALR ETV6 BRIP1 HLA-A IRS2 MAP2K4 AR DAXX EPHA5 SDHA TSHR RAD50 DNMT1 TGFBR2 JAK2 EPHB1 H3-5 FLT3 NKX2-1 STK11 EED
Column: 41467_2020_15885_MOESM3_ESM.xlsx-Fig_2b-c_pdx_impact_maf-Hugo_Symbol

Genes (2167): DPF1 ARMC8 NTRK1 AGBL2 ACCS CRISP1 POLR1G NDC1 STAT5B TEX47 LRRC8A STX10 MYBPC1 MUC16 WDR26 C8orf58 USP13 ZBTB11 MED24 HIF1A SEC63 IL17A HOXA3 CCNI ZNF461 ZSWIM6 PHF8 PIP4K2A LCT BCOR CST8 PLS3 BLTP2 EDEM3 FIRRM B3GAT2 SLC15A2 NAP1L2 KMT2A ACO1 GRIN2A VAMP2 TAX1BP1 PIK3C2G SET ZNF385D NGEF SLC15A1 PCDHGB3 HCN3 PSMD7 ENO2 MGA ZP3 CASZ1 HELQ YBEY COL25A1 DNAJC13 CAPZB SLC50A1 PRIM1 RASA2 CDK1 FRAS1 HYPK PPP2R3A SNAP23 KIF11 SRSF7 NQO1 SCAF8 PTBP3 NRN1L IGF2BP2 TEP1 PITRM1 DTNA KIF21A ZRANB3 GSR PRDM15 NOP58 EPB41L1 ATP6V0A2 EYS COL1A1 MAN2B1 ARHGEF12 SMOC1 BAIAP2L1 POGZ CNOT2 EEF1AKMT2 ZNF138 SEC24D RPS19 C1RL SCN2A DDX1 KDR RUFY3 ABCA2 PGM2 PPAN-P2RY11 CFAP52 BLTP3A PLA2R1 GPC3 FREM3 TREX2 ARHGEF10L IRS4 PTPRD IGSF23 TCP11L2 HPF1 MT-ND6 ABCA12 PRG4 PRMT9 TADA2A SMC4 ACACA IPO5 CLSTN3 SELENON USP34 CIP2A MRPL4 RUBCN HDAC9 MUC5AC PHF14 TRPC1 GNAL CLCNKB TNXB EVPL NF1 TIAM1 TMPRSS7 CHD7 SUPT20H TDRD12 OTULIN VAX1 DYNC2H1 CPB1 NMT1 KLF5 NGLY1 TIMM21 CDKL2 ZZEF1 CCT8 SEC11C PDE9A MID2 NPRL3 NETO1 PDE4A CAPN6 C19orf44 TOP6BL ZNF580 FOXP1 SCN4A ATG4D NSMF DHX36 OR4Q3 RAB3GAP1 EPDR1 ABCA13 ARIH1 DCTN2 RNFT2 NIBAN3 TIAM2 SYNE1 DLL3 CCNT2 ARFGEF1 SCN1A CORO7 XPC MAP6 CLEC9A LDB2 ZBTB3 OR2T8 RESP18 GLIPR1 KPNA4 LRCH2 CWF19L1 TAF15 AFAP1 PASK DOP1A RND1 BRIX1 STAB1 MUC21 BIRC5 TAOK3 INHBA BTBD8 ADAM22 KAT7 ABI3BP SLC6A19 ADAMTSL1 TMEM229A TTC27 NUP43 PROSER1 JPH3 SPTBN2 SPCS1 PNP PABPC3 CATSPERD RNFT1 ROBO2 SKA2 ICOS OSGIN1 DIP2B HMCN1 TRMT44 ANKRD28 CUX1 RPL23 TPO NPC1L1 NCKAP1L TMEM120B PEG10 SCNN1A GET3 RFLNB MTREX TSC1 GLYAT HACL1 FGF13 ADAMTSL3 TPR PER2 MYO5B NRAS CHD4 UPB1 RHPN1 MMP16 TDP2 WDR44 SNRNP40 ARL5B HPS3 GPR61 TYW5 NR1I3 NCOR1 SLC10A1 AKAP3 ITPR3 ATP10A TESPA1 ATAD3A ATXN10 NARS2 P3H3 IRAK2 UBE2F TAB3 ATXN7 ADGRL4 SQOR ATF7IP MMUT SLC25A33 FNDC3B TMC7 ZSCAN5A KRTAP5-5 NIPBL CHD9 ZNF232 TMEM237 FHIP1A EIF3I MYBBP1A MICOS13 TMEM71 MTCL2 ZNF654 TTC38 GBGT1 UBXN2B MYT1L RNF157 RNGTT ACP3 WIPI2 PITPNC1 TRAPPC12 ZNF695 TPGS1 EXOSC10 FAM13C TUBB1 RBFOX2 SELENOT TUBGCP3 NVL CFAP298 GARNL3 CABIN1 ETFA EPHA1 ZNF608 PTPRA CAMSAP3 ITPA CHIC2 VPS8 PGAP6 PHLDB2 BZW2 ALOX5AP ACADSB SRGAP1 EMC3 UNC79 USP38 ATP5F1E JCHAIN ZNF696 MAPK13 HECTD4 KLHDC7B SELE AGPS CPAP GADL1 HDAC10 KAT6A ATE1 DCHS2 TRPC4 SMARCAD1 MFSD1 ITGAV PTK7 DNAJB9 CLASP2 MYH15 MARCO KRTCAP3 TBC1D7 NUP98 FUT8 CCDC39 NUGGC DNASE1L3 MACF1 FBXL20 PCCA TECPR1 NCAPD3 COBL GAP43 MROH7 GPR158 PADI4 TRAF3IP2 PRR14L APOLD1 PLA2G7 PIWIL3 SF1 EVI5 MTHFD1L STPG3 OSBPL9 KCNMA1 C2orf81 SPATA1 TYW1 GMPS TAFA5 SYNGAP1 SMARCC1 BRCC3 UBE2R2 JADE2 PARP3 DDX3X DHCR7 GOLGA6A SLC35E3 ITIH1 TMEM131 DNAH7 CERS5 MUC17 IGF2BP1 METTL16 CCDC88B KRT32 LARS1 SERP2 M1AP GPATCH1 DENND10 HSPA12A ACSL5 NDRG4 NOTCH2 TBK1 PCM1 MAN1C1 HIF3A PIK3R4 NUDT5 NACAD DOCK6 ZFHX3 PRSS54 RNF123 LGR6 BRCA2 SLC30A6 EPPK1 NAE1 KRT24 LILRB1 OR8K3 CTSO NRBP1 AKAP11 LZTFL1 MYL1 OR1S1 PPWD1 DNAJC11 RGL1 SMARCD1 ZBTB35 SMIM7 MAP3K20 ECH1 ATAD2 KRT85 RIC1 TLE2 CDHR2 EFCAB7 NKX2-2 DCN ILF3 PEX16 LYST RNF4 HUNK OTUD7B DPP8 ALDH9A1 PDE10A RIMS2 GATA6 LSMEM2 MT-CYB TAP1 CRBN TAF1 HMGA2 SKIL MYO5C PGM5 NCOA6 TRAF4 ARHGAP23 URB1 CROCC RNF114 COL1A2 VCF1 PSMB5 OCA2 TRAFD1 GRM1 SMIM23 MAPKBP1 MRPL39 PRKACA SH3D19 EEF1B2 LDLR SBSPON RASGRP2 CPS1 PPP2R1A TLL2 BORA CSAD PRPF4 POLR3B FKBP3 FXYD1 MAP4 DNAH8 CSNK2A1 TUFT1 SRRT RANBP10 CD1B SIGLEC10 PTPN6 DIO2 NPEPPS VPS13D PLCG1 SLITRK5 NALF1 THAP7 MICALL1 DOC2A CHRAC1 CIROZ ACER3 ALPG FREM2 MANF PTK2 THEMIS NME1 TRAPPC4 NINJ2 TMC1 C8orf44-SGK3 MST1R SEC61A2 NDUFAB1 PIAS3 AP2B1 COMMD7 PLET1 MBD2 RB1CC1 SLC25A16 PLEKHG5 CRPPA PTPRG SMYD2 UTRN PITPNM3 STAMBPL1 SAXO6 GABRG2 COL23A1 ANAPC1 SVIL BIRC6 CHMP4C UBL4A ARB2A PCBP2 MSH6 UFL1 HSPA14 ZNF236 MCOLN1 TMPRSS11E FANCI ENSA DDX52 COQ7 ATRIP IGHMBP2 SPOCD1 CDH13 FAM186A TPRN ATP8A1 BRD8 SPACA9 FAM216B USP25 SNRPB2 FABP3 BLVRB WRN ATOSA MAST4 SMURF1 RPL23A ERCC2 RAET1E MUC19 LMNB2 MSRA BRAF CLTC GABBR1 IPO11 HEATR1 MS4A3 DMXL1 EXOC6B OIT3 MCM3AP RAB3D SPCS3 KLHL23 NFIC SLC2A11 SIN3A SLC39A5 PPP1R12A DHX57 DST SP7 ASH1L SLC31A2 KCNQ3 SLC60A2 TMIGD2 CDK5RAP2 SAMD12 ZNF780A CCDC178 RFPL4A ALB SH3BGR TRIM71 DDX17 MRE11 NOS1 CDC6 CACNA1F NAV3 EPS15 CALR3 CCDC28B TIMM44 PLCG2 PRPF40A EHMT1 DRAXIN CUL7 CLSTN2 MT-ND1 CTNNA2 SPAG16 KIF13B SMYD3 CD5 RALGPS2 SLC37A3 ACSM3 INPP5F PRR14 LATS2 ANAPC7 COL27A1 REEP6 KCNN2 SSPN WBP2 CDHR1 KRI1 CFAP47 PRSS37 AGL RPS6KA3 INO80 HMGN5 CALR PRAMEF11 PISD ELK1 NUP155 CSNK1G1 HOMER3 KRTAP12-1 COX7A2 DNAH1 MPIG6B DNTTIP1 PPP1R2 TMPRSS6 MAPK8IP3 PKD1L2 IMPDH1 CYTIP MYOM1 OMD SRGAP2 ROBO4 C2orf76 JAML TATDN1 TRAPPC9 ANKRD17 OXCT1 VPS13A UNC5C DNAH2 SGCZ PACRG TDRD6 MTCH1 MEGF8 SNRPE MCRIP1 SIRT4 AKAP7 PAXIP1 VARS2 BRMS1 SLC9A3 TRIO CIMAP1A POMT1 METTL22 ZNF780B RBM33 CASP5 KCNA10 DTL HLA-B ADO ABL2 ZNF557 CACHD1 CPA2 NRG2 DNAAF10 CENPB FAM117B TDG MEMO1 PAIP1 COX6A2 AIFM3 IFT88 FGD4 SKA3 WAC SUPV3L1 MAGI3 TRMT61B SCAF4 MAP10 FGFR3 NDRG1 MTFR2 HOMER1 WASF1 NAGK FXR1 KIF13A INTS2 DGKI ADAMTS2 DNTTIP2 IFT172 LAMC1 IL1RAP ARHGAP12 WASHC4 DYM ROBO1 SLC67A2 SLC5A2 GALNT6 TRIM8 DNAI3 RBFOX1 POLR2B SPAG5 ZNF292 ADGRD1 TCTN1 SLC28A3 MAP3K9 CACNA1S SORBS2 PRKDC DES CACTIN SOX6 TNRC6B CAMK2B ATP9B ITGB1BP1 FAM149B1 RYR2 EP400 PSME3IP1 YWHAE MAP2K4 VIT PXT1 ETS1 BRK1 USP11 SPTA1 SANBR BCL11B GTPBP4 STXBP1 ARPC1B ZNF679 MTR GART ZNF44 CCNB3 CDH18 COL22A1 GRID2 CSNK1A1 ODAD4 PBRM1 MAST1 ZBTB18 TCAIM CNTNAP4 TUBE1 FBN3 UPK3B LMX1B TNPO1 FMNL2 PXDNL PTPN22 CRTC1 PCLO RAD54L ULK2 B4GALNT4 ABCC9 PLEKHA8 PPIL4 ITGB1 ICE2 MINDY1 ERICH6B APOL1 PRLR ASZ1 EPB41L5 ABCF2 TANK PLD2 LRRTM1 MCM10 VGLL4 ANKRD26 TTN ZMYND8 RMDN1 MYLK3 UVSSA ITPR2 RTCA CDC73 RECK MAP7 TMEM242 ARHGAP6 PITX3 KCP MYSM1 APOBEC3D HERC2 ATAD1 IDE GPSM2 SLC9A5 DENND4A ENPP3 OTUD4 RBM20 VTI1A GAD2 MXI1 DAGLB CA12 PDS5B MKNK2 RIPPLY2 CLCF1 NUP58 OSM SNTB1 FYTTD1 HDAC4 ITGA1 FARSB CRLF1 UBE2V2 IGF2R TOX3 TNFRSF10A ACTL6A TBCB DDX41 NSUN2 CMPK2 ACACB PNPLA6 NUP160 CYB5R1 FAR1 RECQL GUCY1A1 RAB5B DSC2 POLA1 IL17F CCNY PIMREG KLK13 ZNF383 IFT81 ZNF280C TGDS MARCKS PPM1J LIX1L CUBN MRO IKZF2 ZUP1 FGD1 CPD C5orf34 SPEF2 ABHD12B PIAS2 NRXN3 FLACC1 WIZ UBE2Z HIGD1B CYP4Z1 INTS10 TLN1 SAMD15 FRYL CELA3B ZNF300 RMND1 XKR5 MCTP1 PLG ADAM9 NTRK3 LRRC23 ITGAL SP8 R3HCC1 ZNF174 SNRPD1 RAB4A ACOT11 GLG1 TM9SF3 SNX31 PARP4 NPHP1 UGDH ZNF611 NRF1 HLTF GALNT3 ASIC2 UBXN4 PDE4D RHEB MOSPD1 CELSR3 U2SURP ZFR CDK7 AKAP13 KATNAL2 OGFOD1 NALCN XKR6 GRHPR IQCE SP100 SLC9C1 CCDC38 AP2A2 SBSN RAB8B MAOA MOGS WWC3 C7orf57 RMP64 FAM114A1 NARF SLC18A1 NUP107 GCFC2 ITIH6 VCP ATP6V1A PAPPA2 KDM7A SPATA45 RPS6KA2 CCDC144A GFRA3 ARHGAP24 NRXN2 TIA1 ZNF800 MARK3 VWA3A ZFHX4 ZNF615 DGKH KCTD6 ADAM10 GPR137B FAT3 VSX1 TYROBP XRN2 BRCA1 SEMA3A DIP2A EIF3E MYPN L3MBTL3 SLC34A3 DDO TENM2 PLXNC1 PCSK5 USP30 DNAAF9 PIKFYVE PLEK FSCB LY6K MLLT10 EFCAB6 TFG TAS2R19 POLR3GL NEIL1 FAM169A PARD3B ACTR10 ANKRD36 PUS10 SPRED2 GNS WWP1 MTF1 LARP7 NIN DCK COG1 LGMN ARHGAP26 RNF175 FLNB ARHGAP11B BEX5 MSI2 LRBA ARHGAP21 EPRS1 MIGA2 SVEP1 DDX60 CD180 CATSPER3 IWS1 EML2 EFCAB3 LRRC17 RHNO1 PPFIA2 LMNTD2 DCTN4 KCTD8 ANO4 NUP35 RFC1 BRMS1L LIPH SULT1E1 ATF6 ESPNL OLIG1 RNF43 MYBL1 TERB1 LRSAM1 ARNT OTOGL CAPRIN1 DCUN1D4 HERC6 PDE7B RDH10 NEB VCL VDR MGAT5 DHX29 ROCK2 ATM KRT7 USP43 TFAM ST6GALNAC1 ERBB3 KNTC1 SIRAL2 TTC39A MXD3 KNDC1 CRISPLD1 RAP2C QRICH2 TNFRSF21 IRAK4 AK9 RAPGEF1 MINDY3 DCD PNO1 VWA8 ZNF165 PDZRN4 APAF1 GSK3B TMEM164 SASH1 IQCB1 AAK1 ADGRG4 FNIP2 MAPKAPK2 TRIP12 PTPRN2 GLCCI1 ARHGEF40 NLRP11 TBC1D3 MAN1A2 FAM76A VPS13C ANKRD13C CAMK4 FAIM2 SLC16A6 TYRO3 CCAR1 EP300 GRAMD4 ARHGAP44 TRAPPC8 WNK4 CAPN7 BAIAP3 RPTOR PLEKHB2 INTS1 PATL1 ALS2CL XPNPEP2 PARP1 MAP3K19 EDEM1 HADHA ANKH PTEN MAP4K5 SETD2 ABCC4 CLTRN MIX23 PPP1R36 RCOR1 CKLF TRIM13 ASH2L TMEM255B DNAH10 ZNF18 APC FGD3 FBXO38 AGA EFCAB5 ATR ADH5 HPRT1 GNAI2 COL4A5 PABPN1 GCH1 MUSK GRIA3 FXYD6 TLE4 DISP1 UBA6 PSMB2 RTEL1 FARP2 COL17A1 PTPN4 PPM1E USP48 ATRN SDR42E2 AHSG DAPK1 METTL27 UBR1 TERF2 ZNF587B TMEM260 RUVBL2 HDGFL1 EPG5 USP32 ATP2C1 METTL5 EXTL3 THOC5 ASAP1 SAAL1 NPFFR1 RBMS1 ATP8A2 GBF1 BPTF TAF6 UPF1 YTHDF3 STAG1 OTUD7A BRIP1 MAGI2 C4orf50 ACSL1 EXOC3L2 JAKMIP2 LSAMP PLK5 PRR12 TTC3 SMARCA5 COL5A3 G3BP1 SYT8 HEXIM1 ELAPOR2 HIC2 KIFAP3 CNTNAP1 IMPG1 LRP1B MRPL47 ETV3L SYT17 ZC3H3 DOCK10 SCNM1 NME5 RHOQ CREBBP ERBB4 NUDCD1 BOC DSEL SEC62 GUCD1 ZNF555 INCENP PTCD3 STXBP3 NLGN4X C6orf136 WWP2 TSPEAR ACIN1 SHCBP1 COL24A1 STYX TFPI SUGT1 SYT14 MED23 PIK3R3 CPNE7 ATP5F1B GUCY1B1 TMEM106B AP4B1 ACSF3 BCAS1 KMT2E SBNO2 SOS2 CCDC18 SPTBN5 BCR RESF1 CNP HECW2 AKT1S1 NEMF PHKB AFG2A CNOT8 MTFR1 KLF7 MET CIMAP3 ARHGEF18 MUC12 TANC2 CREB3 HOXB2 TMEM132E RAB11FIP1 TBCD ZNF318 SPCS2 OGA TXNDC12 KIF16B KAT2B PSMF1 REXO4 ACE2 AIFM1 ZNF430 LAMP1 BFSP1 PGD CLEC17A SUPT5H RNF144B MID1IP1 FBXO43 SLC9A8 NBEAL1 FRMD4A TRIM33 CAPN1 HPS5 FPGS PRTG DENND5B MT-ND2 MTMR12 RBBP7 TAOK1 SMPDL3A EPC2 TBC1D12 PDE6B PLCB1 SNX8 PARP14 PFKFB2 TPM1 AURKA PDK3 TMCC1 SMARCAL1 NAALAD2 HBP1 CDH2 ESAM DRC4 SF3B3 TMTC4 SFSWAP OR1L6 FOXJ3 FH MGAM RHOA USP16 PRELID3B NSD1 SLC45A2 SEMA6B ANKRD35 TG PDZD4 PROK2 SPACA3 ANXA7 TOGARAM1 ADAMTS16 RNASEH2B PAX4 NEFH ALDOB NUP188 ESCO1 CPNE4 ANKLE2 IRS2 TRABD UBE2N ZNF559 GIMAP2 TOP3A SULT1A1 SYNE2 TC2N KDM6A KIAA1328 SETDB1 ODF2 PTPRQ DLG3 SH3KBP1 FASN TSPAN31 MIPEP FAM161A DNAJC17 UROS UAP1L1 TRDN CACNA1G ZC3H14 FBXL12 SMG6 C1R TNS1 ADD3 PAQR3 DZANK1 GLYATL2 RUNX1 INTS13 RBM5 MB21D2 PIH1D1 PCDH7 PDCL2 TRIOBP CNTLN MNS1 TMPRSS15 TBXAS1 TRPA1 BMP4 CNOT9 METTL9 EZH1 NLN NPAS3 VWA5B1 BEND4 BDP1 PPP2R2A CLINT1 APOBEC3G FNBP1 TTLL4 MT-CO2 RAD18 ZNF829 GNAI3 LRRC32 COL15A1 WASL BLM CKS1B INTS9 DEAF1 DGLUCY PKD2L2 POU6F2 CLUH WDR35 RBM28 LCA5 BORCS6 SQLE PLA2G4D SRPK2 ATP2A3 FIBP SLC71A1 MAP2K6 FGF9 P3H2 SLAIN1 PDHA2 CALD1 ZCCHC8 LAMC2 CPXM2 FCGRT ZNF789 RIGI ATG7 SLC38A1 ITGA10 VPS18 KPNA3 TNRC18 EPS8 SUCO VPS35 TLN2 TSTD2 CDH12 KALRN SLC1A3 SYNDIG1L CSN1S1 MCTP2 PFN4 TREML1 USH2A RELN DENND1C MPPED1 ARX MYH7B CES1 RFC2 DYNC1LI1 PPP2R2C PTPN5 COL9A1 IFT140 TXNDC9 PRKAR2A XPOT PAX7 YIPF7 ATP6V0D1 ELAVL4 PHLPP1 MSH2 TROAP SUPT6H AGBL5 NFATC4 IRS1 KRT6A ST7 FZD6 PCYT2 CSMD2 AP3S1 SRCIN1 ANKIB1 CSMD3 TDP1 ALPP SLA2 KIAA1217 MAGI1 RGS20 USP7 RIOK1 CHN1 SCML2 SARAF CUL2 OR6K3 ABCD3 DNAH6 STAU2 TADA1 UBAC2 H1-5 KIAA0586 DLC1 PPP3CB RAPGEF6 ANGPT1 GRPEL1 PINK1 TPMT BANK1 PATZ1 NECTIN3 PAPSS2 TRPM6 OSBP KMT2C MTUS1 GRPEL2 DNAJC21 OXR1 CASP8 FER1L6 DCST2 MACROD2 FNBP4 CACNB4 RNF19A ZBTB40 DLGAP1 PLK2 NOSTRIN JAZF1 ORMDL2 ARID3A ZMYM4 ZNF91 SHROOM2 EBF3 GON4L UMODL1 RRAGC FARP1 SERPINE1 ERLEC1 TAF4B FUNDC1 CBFB NOTCH4 TRIM47 ZSCAN32 ACSL6 ART3 PLPPR5 COG2 TGM7 RNF207 VPS35L UQCRB COL4A6 WRAP73 DCAF6 DMXL2 GTF3C1 DMRTC2 ALG13 SLC30A3 MDM4 PRR5L ALKBH1 ADGRV1 ABCA6 ULK1 CHD1 LIPI ITFG1 RMDN3 SHISA5 ALDH1L2 EBAG9 ALPK2 FSAF1 SPHKAP COLQ ARHGEF38 OPN4 CCDC47 COL6A5 PBX2 MTAP PDK1 LRRK2 SEZ6L SULT1C4 NTAQ1 CD96 RMND5A MYRF VWF SLC26A8 NSMCE2 ICAM4 RAD51AP1 SGK3 BTAF1 PPFIBP2 TM7SF3 ALG8 PKHD1L1 ADSL DPY19L4 MIA3 HSD17B7 CNKSR2 PARP8 TRRAP PTDSS1 L1CAM RO60 MED6 CBL OR6C4 COQ3 ARHGEF9 CACNA1B CDK17 UQCC1 SYCP1 SLC26A3 CFAP58 SLC60A1 USP8 FAM227A PALLD HHLA2 ELSPBP1 CHUK YWHAZ ZNF33B ODF2L FNDC3A ETV1 RBP7 SPC25 PSMB3 TGFB2 FASTK CFAP46 CDH10 COG5 NDUFB2 COG8 XDH ZDHHC4 MT-ND5 HAO1 RXFP3 FLT3LG HEXD PPM1D DDX4 BMP2K PSMA1 EIF2S2 TP53 TMLHE TRAPPC6B NEK1 CRACD CEBPZ DLGAP4 PDE6A FRS3 SPART DTNBP1 SCAI ATG13 DSCAM DOCK3 RBMX TNKS2 DLG2 SNX1 SYCP2L PRMT8 LRRIQ3 PRKG1 TIMELESS ELL YEATS4 SNED1 SLC26A2 METTL14 USH1C DNAJC6 INA COX6B1 MLLT3 SNX6 RAB29 ABCC1 MAGEC3 FSCN3 ASL TAPBP CABLES1 PFDN4 MMP1 PERP CTDSPL2 FOXE1 TTC33 RAD50 TIPARP JAK2 CLIP1 DAP3 GTF2I C8orf76 CCDC3 REM1 CPLANE1 VPS54 VAT1L MIPOL1 AGPAT2 GLRA2 CLEC14A E2F4 PHGR1 TICRR CARS2 RYR1 LUC7L3 ELOA ZDHHC11 CENATAC HSF2 EXOSC8 ATP1A4 BMP7 NUDT8 ZNF487 UTP11 CCT4 FANCD2 SESTD1 SCPEP1 CZIB CENPI CAPN3 SALL2 ARHGEF25 RB1 WNK1 NR3C1 RPS20 COLGALT1 LRRFIP1 PIGX TRIM26 CYP3A43 ENTHD1 MED12L POLRMT BPIFA2 ADAM28 AKAP9 CCDC146 COPS6 BPIFC STAT5A OR2T4 HSD17B14 PIP5K1A SART3 CTR9 F13B HACE1 SCNN1G KIF14 ZP4 ZMYM3 LRP2 PSMC6 TRIM9 BET1L PHF20 NELL2 IRF2 LAMP3 DNAJC16 ARID1A DPP6 RAD9B LYVE1 SMARCE1 LRRC72 IQSEC1 PHF21A AHCYL1 CDC26 KDM2A KCTD7 ADGRL3 TUBA3E TTLL5 AK2 MICOS10 SLC35D1 PZP SLC15A4 HOOK3 MIDEAS INPP4B SPTBN4 WWOX GOLGA3 SLC17A2 ALDH18A1 NBAS AHCYL2 GAS2L2 FGD6 UNC50 KEL NEXN DEPDC4 HNRNPH1 ERMP1 SLCO3A1 ASPH RBBP8 ARHGEF16 SORBS1 CCNF SYT15 RBBP6 CSPP1 ZNF880 TUBD1 SFRP1 ACHE PHF3 HTT MCU TARBP1 CYLC1 BCAS3 RICTOR CEP76 RBM23 SENP5 HSPBAP1 SLC18B1 SOX5 NAB1 TLE6 CAMK1D ADAMDEC1 PCGF5 TRIM3 HSF2BP UBA7 ABCA7 FAM107B CFAP36 DPP10 SSBP4 ATF7 SLC41A2 OSBPL1A LENG8 COL4A3 CELF4 CDHR4 RMDN2 EN1 P4HA3 MEX3C RAI1 RGS7BP EDA2R ZMYND11 AR DNMBP SLC9B2 RGS6 YAP1 VCPKMT NOL7 TMEM245 MBD3 TADA3 CHCHD6 POLM CCNJL SDHA INTS6L FMNL3 PGAP1 TSEN2 LDHA PTPRJ FPGT-TNNI3K NPNT ARID1B DMD STAT3 SPTAN1 RAB21 ECPAS HEXA GRM6 RASAL1 NSUN6 MYCBP2 UPF2 ZNF99 TCF7L2 SIAH2 THG1L DNAH3 SLC6A6 TRHDE OXSR1 KDELR1 CELSR2 EXOC6 CCDC149 CEP128 RBL1 LHX9 SHANK2 DNAI2 OTOA KCNG4 SLF2 EXD3 RACK1 NUP42 FAT4 KCNH2 DSG3 ARID4B EFCAB12 WBP2NL MYO16 ARSD EIF2AK4 BCL7B ZNF185 BRICD5 KAZN CCNE2 LOXL2 CCDC9 PCSK6 CEP57 TUT4 UNK ALOX12B RGL4 DHX9 CMTM1 SH3PXD2B STAM2 SCN7A TMBIM6 UBE2W CFAP221 WDFY3 SLIT3 TMEM50B HUWE1 CUX2 FXYD2 CYYR1 ZNF614 BAZ2A ALKAL1 VWCE BRD10 PTPN21 RCBTB1 MYOCD ATG2B DNM2 IVL SLC12A2 GPR180 GHR SLC9B1 FUS RPL31 PNPT1 NUB1 CANX USP37 MT-CO1 ATP9A ATXN7L1 RFK FGFRL1 CNOT4 RNF24 SEC23A TMOD2 OAS3 MPO DGKQ CEP89 ELF3 SPAG1 PTGDR2 PIWIL2 EPM2A AGTPBP1 GULP1 KIAA0319 C2CD4C WDR13 EGLN1 SCN8A MACROH2A2 HPSE2 GRIP1 STK32B ELAVL3 UBR2 SCFD1 TDRD3 GTF3C2 KTN1 GOSR1 TTC28 SLC35B1 ACTR3 FBN1 CDH23 CCDC150 PDE8A GGNBP2 SEMA3E SPICE1 EIF3A ANKRD30B GUCY1A2 RANBP3L SUN3 BAZ1A MYO1C VPS13B UBAP1L ZFYVE26 SLC19A2 ST18 PLK4 R3HCC1L ZC3H7B VMA22 UBR5 ENOPH1 SPG21 NIM1K UBQLN1 DUOX1 LRRIQ1 ATAD5 AKAP8L PRDM5 RELCH C8orf48 RPL19
Column: 41467_2020_15885_MOESM3_ESM.xlsx-Fig_2d-e_wes_maf-Hugo_Symbol; 41467_2020_15885_MOESM3_ESM.xlsx-Fig_2d-e_wes_maf-SYMBOL

Paper: PMC7181640 (part 1 of 2)
